Paper: PMC8511957
Source: Rummagene, which extracts columns of genes from supplementary tables. Genes are given as human symbols even where the study used another organism, and not in the table's order.

Column: main.nxml--PRMT_enzyme
Caption: in the hyperacetylated form. We summarized the results of all the methylation experiments in **Table 1**  Summary of arginine methylation of histones, octamer, and mononucleosomes by PRMTsPRMT1Truncated PRMT3PRMT3CARM1PRMT5PRMT5/MEP50PRMT6PRMT7PRMT8
Genes (7): CARM1 PRMT1 PRMT3 PRMT5 PRMT6 PRMT7 PRMT8
